Paper: PMC4524166
Gene lists read by software from the paper's tables and supplementary files (Rummagene). Names were converted to human gene symbols, whatever the organism studied; row order is not kept.

Column: CIN-14-2015-095-s001.xls-aqp_glioma_expr_list-Gene
Caption: Supplementary File 1 This file contains additional information on data sets used in the study
Genes (15): MIP AQP10 AQP7 AQP9 AQP4 AQP11 AQP6 AQP3 AQP2 PROM1 CXCR4 AQP1 AQP8 AQP5 AQP12A
